Paper: PMC6607964
Gene lists read by software from the paper's tables and supplementary files (Rummagene). Names were converted to human gene symbols, whatever the organism studied; row order is not kept.

Column: fonc-09-00547.nxml--Gene
Caption: compared to the shCTRL cells. The list of statistically significant proteins is reported in **Table 3**  Proteome analysis: List of proteins with statistically significant differences in protein expression between shCTRL and shANK cells before and after treatment with Trastuzumab (double sided t-test with FDR < 0.05)MATN2SERPINB3TPM3GPNMBFGFR4COLEC12SUSD2SDC4TTYH3MDKEGFRPODXLTCN1CASTTACSTD2GOLM1CEACAM6CA2LDHBC1orf226TMEM59BDH1MXRA5CLUSUB1STARD10CDV3ADRBK1RDX
Genes (18): FAM161A, ANKRD44, CEP350, LCT, RPTN, MUC16, ABRAXAS1, OR6C74, PIK3C2G, OR10J5, FOLH1, LRG1, ITPR1, MAPK1, TGM1, NCBP1, GMPR, FAT1

Column: fonc-09-00547.nxml--Gene_name
Genes (29): COLEC12, SDC4, TACSTD2, TCN1, GPNMB, STARD10, PODXL, GOLM1, CLU, TTYH3, MXRA5, TPM3, GRK2, MATN2, CEACAM6, RDX, SUB1, SERPINB3, CDV3, CAST, BDH1, MDK, C1orf226, FGFR4, EGFR, LDHB, SUSD2, CA2, TMEM59
